Paper: PMC11830783
Gene lists read by software from the paper's tables and supplementary files (Rummagene). Names were converted to human gene symbols, whatever the organism studied; row order is not kept.

Column: 42003_2025_7699_MOESM1_ESM.pdf-6-Pancreas_Intersect
Genes (17): AKAP17A ANGPTL1 ASMTL CD109 CRABP1 DHRSX EGFL6 GTPBP6 LILRB5 NRK OSR1 PDGFRA PLCXD1 SLC25A6 SLC3A1 SV2B ZBED1

Column: 42003_2025_7699_MOESM1_ESM.pdf-6-Liver_Intersect
Genes (11): ADGRD1 AKAP17A COL1A1 GTPBP6 HTRA3 IL33 NAALAD2 RRBP1 SLC25A6 TRIM6 ZBED1
